Source: Rummagene, which extracts columns of genes from supplementary tables. Genes are given as human symbols even where the study used another organism, and not in the table's order.

Genes (5): LPL, FAS, HPRT1, SREBF1, FABP1
Column: ijms-23-01126.nxml--Target
Caption: are given relative to this housekeeping gene. Primer sequences are provided in the following **Table 1**  Liver gene expression selected primer panelbeta-ActinHPRTFASFABP1LPLPPAR alphaSREBP1

Paper: PMC8835548
